Paper: PMC5777035
Gene lists read by software from the paper's tables and supplementary files (Rummagene). Names were converted to human gene symbols, whatever the organism studied; row order is not kept.

Column: pnas.1711023115.sd02.xlsx-114_genes_for_individual_FACS-symbol
Caption: scores were plotted against fold-change values of the second strongest sgRNA (Fig. 2B and **Dataset S2**)
Genes (113): ELAVL1, TAF5L, PPHLN1, OBI1, PPP2R3C, ZFP36L2, MRGBP, KDM4B, KDM3B, PACRG, USP48, COMMD6, BRD8, SUB1, INTS6, RNASEH2B, DHX29, NPRL3, CSNK2B, CTBP2, SIAH1, ELOF1, E2F3, ZFAT, CSNK2A1, NCBP1, TP53, SMG7, UBR5, INTS6L, ATXN7L3, CNOT1, GATA6, NOB1, SUPT20H, RERE, RPS25, CLN5, RANBP3, OTUD5, HMGN2, MEAF6, CAB39, PTBP1, MED24, PCGF1, AMBRA1, UCHL3, NCBP2, RING1, SRRM2, CCDC71L, FBXW7, DPH6, HCFC1, MED13, ASB3, TRIP12, OXSM, RNMT, HDGFL2, IWS1, UBE4B, MPHOSPH8, BRD1, DHX36, RBM12, HSPA4, MAU2, OGT, SINHCAF, WDR82, CBLL1, KAT7, EIF4G2, INTS12, STAG2, TADA2B, TFDP1, ZC3H18, PDS5B, YWHAE, THAP11, ICE1, PDS5A, MBTD1, MED1, CEP43, FANCD2, UBE3D, NCLN, PAXIP1, EPC2, UBAP2L, KLF16, DIDO1, SRRT, DPH1, FBXL12, DRG2, WAPL, G3BP1, PCDH9, CEP350, CTBP1, CCZ1B, HNRNPK, THAP12, NF2, SMCHD1, TTC14, CNOT10, FZR1

Column: pnas.1711023115.sd02.xlsx-List_of_53_regulators-symbol
Caption: scores were plotted against fold-change values of the second strongest sgRNA (Fig. 2B and **Dataset S2**)
Genes (52): CEP350, KAT7, UBE4B, SUPT20H, OGT, CCZ1B, FBXL12, PCGF1, UBAP2L, INTS6L, MEAF6, ATXN7L3, FANCD2, USP48, SMCHD1, NF2, WAPL, MPHOSPH8, MED24, PDS5A, CBLL1, DHX29, PACRG, OXSM, TRIP12, INTS12, THAP11, UBE3D, TAF5L, CSNK2A1, INTS6, WDR82, THAP12, CAB39, SIAH1, FBXW7, SINHCAF, RNMT, NCBP2, MRGBP, CCDC71L, DHX36, MED13, HCFC1, OTUD5, DIDO1, BRD1, ELAVL1, CTBP1, STAG2, TFDP1, PDS5B
